Source: Rummagene, which extracts columns of genes from supplementary tables. Genes are given as human symbols even where the study used another organism, and not in the table's order.

Genes (10): ANKRD49, CCDC174, DZIP3, IREB2, LGALS4, MRGBP, PAX7, PRDX1, WRAP53, ZNF451
Column: 41589_2026_2312_MOESM7_ESM.xlsx-sgRNA-Protospacers_used_in_this_work

Paper: PMC13787994
